Paper: PMC5110004
Gene lists read by software from the paper's tables and supplementary files (Rummagene). Names were converted to human gene symbols, whatever the organism studied; row order is not kept.

Column: ijn-11-5883.nxml--Cytokine_pg_mL
Caption: Influence of amino PVA-SPION on the concentration of secreted cytokinesIL1raIL1βIL2IL4IL5IL6IL7IL8IL9IL10IL12IL13IL15IL17EotaxinFGF basicG-CSFGM-CSFIFN-γMCP1MIP1aMIP1bIP10PDGFRANTESTNFαVEGF
Genes (14): CCL2, CCL5, CXCL8, IL10, IL13, IL15, IL17A, IL2, IL4, IL5, IL6, IL7, IL9, VEGFA
